Source: Rummagene, which extracts columns of genes from supplementary tables. Genes are given as human symbols even where the study used another organism, and not in the table's order.

Genes (11): VWF BCAM FLOT2 VNN1 S100A10 ACE SYK ACTN4 FN1 F13A1 CALR
Column: JEX2-2-e103.nxml-TABLE_2-HUGO

Genes (61): PDIA5 VNN1 DDX3X CD36 SPTA1 PROM1 GP2 CD5L PRDX4 FN1 NRP1 COTL1 CPNE1 FAM3C MATR3 FLOT2 SYK P4HA2 XRCC6 LSS HNRNPL PSME2 HNRNPU PIGR SPON1 PABPC4 ANO1 SRSF3 ANK1 CCAR2 HLA-B PABPC1 EPB42 ENPP1 PXDN PEBP1 RCN3 HNRNPM PLOD1 AIMP1 STT3B FCGBP HNRNPK MLEC DPP4 JAK1 ARF5 TRIOBP GBF1 VWF BPNT2 ARF3 PLCB1 NUCB1 RAI14 COPE OVGP1 MUC5B NUCB2 ESYT1 PTBP1
Column: JEX2-2-e103-s002.xlsx-Feuil1-HUGO

Paper: PMC11080792
